Source: Rummagene, which extracts columns of genes from supplementary tables. Genes are given as human symbols even where the study used another organism, and not in the table's order.

Genes (444): ABCC1, ABHD12, ABHD2, ACAD11, ACOT8, ADAM19, ADAMTS12, AFF3, AHR, AIG1, AK5, AKAP13, AKT3, ALG14, ANG, ANK2, ANKRD11, ANTXR1, APBB3, ARCN1, ARF4, ARFGAP1, ARHGAP1, ARHGAP23, ARHGEF37, ARID1A, ARL6IP5, ARSB, ARSJ, ATL1, ATOH8, ATP6V1G2, ATXN1, AVL9, B3GALT6, B3GNT5, B4GALT3, BACH2, BAG6, BCL9L, BCR, BICRA, BLCAP, BLTP3A, BMP1, BOK, BRAF, BSDC1, BZW2, C14orf132, C6orf62, CACNA2D1, CACNA2D3, CANT1, CARM1, CASP2, CAV2, CCDC149, CCDC6, CCNT2, CDH11, CDK14, CDK17, CDR2, CHCHD6, CHID1, CHPT1, CIRBP, CKAP4, CLEC16A, CLVS1, COBLL1, COG6, COL24A1, CPEB2, CPQ, CRTAP, CTC1, CTHRC1, CTNNBIP1, CTNND1, CUX1, CYB561D2, CYB5R3, DAB2, DAP, DBT, DCAF7, DCBLD2, DDAH1, DENND2B, DESI1, DHCR7, DIP2C, DMTN, DNAJC21, DNM2, DRC9, DSE, DSEL, DUSP5, DYM, DZIP1, ECE1, EDIL3, EFCAB14, EFNA5, EGR2, EHD4, EIF2AK3, EIF4E3, EML2, ENAH, ERCC1, ERGIC1, ESYT2, EVA1A, EVI5, EXT1, F2RL1, FAM114A1, FASTKD4, FAT4, FBRS, FBXL2, FBXO31, FBXW8, FGFBP3, FGFR1, FHL2, FIP1L1, FKBP14, FLOT1, FNBP1L, FOXN3, FOXO1, FRMD4A, FTO, FZD6, G6PD, GALNT2, GATAD2A, GHR, GLIPR2, GLIS3, GOLGB1, GPR39, GRB10, GTF2E1, GULP1, GXYLT2, GYPC, HDLBP, HECW2, HEG1, HGSNAT, HIPK2, HLCS, HMGA2, HMGCS1, HNRNPA0, HPS6, IGF2R, IL13RA1, IL17RD, IL6R, INTS1, IQSEC2, IRS1, ISM1, ISOC2, ITGA4, ITGAV, ITPK1, IVD, JUND, JUP, KBTBD2, KCNIP3, KCNK2, KCTD11, KDM4B, KDM6B, KHNYN, KIAA1217, KIF13A, KIFBP, KLF13, KLHDC2, KLHL29, KMT2E, KMT5A, KMT5C, KRIT1, KRT80, LARGE1, LARP1B, LEPROTL1, LHX9, LNX1, LOXL4, LPAR1, LRRC8A, LSS, MAMLD1, MAP1B, MAPK1, MAPK14, MAPKAPK2, MARCKS, MCEE, MDC1, MECR, MED29, MED8, MEF2A, MET, MEX3C, MFAP3, MFGE8, MGRN1, MICALL1, MICU3, MITF, MLF2, MLXIP, MNT, MOB3A, MOCS3, MOXD1, MPDU1, MSI2, MSN, MSTO1, MTCL2, MYH9, MZF1, NALF1, NARF, NAV2, NCAM2, NCK1, NCOA6, NCOR2, NEK6, NFATC3, NFIC, NIPAL2, NKIRAS2, NLK, NLRP1, NME4, NMNAT2, NOTCH2, NPLOC4, NRXN3, NSMF, NT5DC3, NUAK1, NUCB2, NUP62, OTUD5, PAG1, PALLD, PAPSS2, PCDHGB7, PCDHGC3, PCLO, PCNX4, PDE4DIP, PDGFC, PDIA5, PDLIM3, PDLIM7, PDP1, PDZRN3, PEAK1, PHACTR2, PHACTR4, PHF2, PHF21A, PIGN, PJA2, PKIG, PKP4, PLAG1, PLCB1, PLEKHO1, PLK3, PLXNA2, PLXNA4, POMGNT1, PPARA, PPARD, PPFIBP1, PPOX, PRICKLE1, PRUNE2, PSKH1, PSORS1C1, PTMS, PTPRG, PTRH1, PXK, R3HDM2, RAB1A, RABAC1, RALA, RCN1, RCOR2, RDH11, RERE, RGMA, RHBDD2, RHNO1, RHOBTB3, RIN3, RING1, RIOX2, RNF185, RPL3, RRAS, S100A11, SATB1, SCAF1, SCFD2, SCMH1, SDF4, SEC24D, SEC61A1, SEL1L, SELENOS, SERPINH1, SERTAD2, SETBP1, SETD5, SF3B2, SH3GL1, SH3PXD2A, SH3PXD2B, SH3RF2, SHARPIN, SHTN1, SIRT5, SIX5, SLAIN2, SLC17A5, SLC2A1, SLC2A12, SLC30A9, SLC31A1, SLC35G1, SLC37A3, SLC38A1, SLC39A11, SLC41A2, SLC9A8, SLIT3, SMCO4, SND1, SNRPC, SNX15, SNX18, SOCS5, SPRED2, SQLE, SS18L1, SSUH2, ST3GAL3, ST6GALNAC3, STARD8, STC2, STK39, STK40, STOML1, SUMF1, SUSD6, TAB3, TBC1D22B, TCF7L1, TCTA, TECPR2, TET2, TET3, TGFBR2, THSD4, TIGD5, TM9SF4, TMEM184B, TMEM248, TMEM45A, TMEM63C, TMEM8B, TMEM94, TMTC1, TNFRSF10B, TNFSF12, TNIK, TPCN1, TPD52L1, TPM1, TRIM56, TTC17, TTLL7, TULP3, TXN2, TXNDC5, TXNIP, UBALD2, UBASH3B, UBE2E2, UBE3B, USP22, VAC14, VPS9D1, VSTM2L, VTI1B, WASF2, WASL, WBP11, WIPI1, WIZ, WWTR1, XPNPEP1, YAE1, YAF2, YIPF2, YIPF3, YIPF4, ZBTB22, ZBTB7B, ZER1, ZFAND3, ZFP64, ZHX2, ZKSCAN1, ZMIZ1, ZNF385D, ZNF41, ZNF521, ZNF532, ZNF608, ZNF710, ZNF785
Column: 41467_2019_11510_MOESM9_ESM.xlsx-Sig_Down_BT549_-_NFkB-Gene_Name
Caption: datasets we identified enrichment in NF-κB signatures, a crucial transcriptional regulator of the senescent phenotype**6**  Supplementary Data 6

Genes (2161): ABCA13, ABCA5, ABCC1, ABCC5, ABCF1, ABCG2, ABHD12, ABHD17A, ABHD2, ABI3BP, ABL1, ABLIM1, ACADM, ACO1, ACOT8, ACTN1, ACTN4, ACTR3, ADAM12, ADAM17, ADAM19, ADAM9, ADAMTS12, ADAMTS3, ADAR, ADCY9, ADD3, ADGRL2, ADGRL3, ADNP, ADRM1, ADSS2, AFAP1, AFAP1L2, AFDN, AFF3, AGO4, AGPAT4, AGTR1, AHCY, AHCYL1, AHI1, AHR, AJUBA, AK5, AKAP13, AKIP1, AKIRIN2, AKR1B1, AKT3, ALDH1A3, ALDH3A2, ALMS1, ALPK2, AMMECR1, ANG, ANGPT1, ANGPTL2, ANK1, ANK2, ANKHD1, ANKIB1, ANKRD11, ANKRD13D, ANKRD28, ANKRD44, ANKRD9, ANKS1B, ANKS6, ANO10, ANO6, ANTXR1, ANXA11, ANXA2, AP2A2, AP2M1, AP3M1, APBB2, APBB3, APLP2, APOLD1, APP, ARAP1, ARCN1, ARF3, ARF4, ARFGAP1, ARFGEF1, ARHGAP1, ARHGAP18, ARHGAP22, ARHGAP26, ARHGAP31, ARHGAP44, ARHGEF10L, ARHGEF18, ARHGEF28, ARHGEF3, ARHGEF37, ARHGEF7, ARID1A, ARID1B, ARID2, ARID5B, ARIH1, ARL2, ARL5B, ARL6IP5, ARL6IP6, ARMC5, ARNT2, ARPC1A, ARPC5L, ARRDC3, ARSB, ARSG, ARSJ, ARTN, ASAP1, ASAP2, ASCC2, ASCC3, ASF1A, ASPH, ASXL1, ATF4, ATF5, ATG14, ATG16L1, ATG16L2, ATG4A, ATG4D, ATG7, ATL1, ATOH8, ATP13A3, ATP1A1, ATP1B1, ATP1B3, ATP2B4, ATP5PD, ATP6V1A, ATP8A2, ATP8B1, ATP9A, ATRNL1, ATXN10, ATXN7L3, AVL9, AVPR2, AXL, AZI2, B3GLCT, B3GNT5, B4GALT1, B4GALT3, B4GALT5, BABAM2, BACH1, BAD, BAG6, BAZ2A, BBX, BCAR3, BCAS3, BCL10, BCL2, BCL2L1, BCL6, BCL9L, BCOR, BDKRB1, BDNF, BGN, BHLHE41, BIRC2, BIRC3, BIRC6, BLCAP, BLTP3A, BLVRA, BMAL2, BMERB1, BMI1, BMP1, BMPER, BMPR1B, BMS1, BNIP3L, BOD1, BOK, BRAF, BRMS1L, BRWD1, BSDC1, BTAF1, BTBD10, BTBD3, BTBD9, BTD, BTG1, BTRC, BZW2, C11orf68, C12orf60, C12orf75, C12orf76, C14orf132, C16orf95, C19orf53, C1QTNF1, C1RL, C1S, C1orf198, C5orf63, C6orf62, CAB39, CACNA2D1, CACNB2, CACNB4, CADM1, CALB2, CALD1, CALM2, CAMK1D, CAMK2D, CAMK4, CAMKMT, CAMTA1, CANT1, CAPNS1, CAPRIN1, CAPZB, CARM1, CARS2, CASP2, CAV2, CAVIN1, CBFA2T2, CBL, CBX3, CCBE1, CCDC137, CCDC149, CCDC186, CCDC50, CCDC57, CCDC6, CCDC80, CCDC85B, CCDC88A, CCDC97, CCN1, CCNG2, CCNL1, CCNO, CCNT2, CCR10, CCSER2, CCT6A, CD101, CD109, CD44, CD55, CD58, CD82, CD83, CD99L2, CDC123, CDC27, CDC37, CDC42BPB, CDC42EP2, CDC42SE2, CDCA5, CDH11, CDH13, CDH2, CDHR3, CDK12, CDK13, CDK14, CDK17, CDK5R1, CDK5RAP1, CDK5RAP2, CDK6, CDKL1, CDKN1C, CDKN2B, CDR2, CDV3, CEBPB, CEBPD, CELF1, CEMIP, CEMIP2, CENPN, CEP120, CEP162, CEP350, CEP57L1, CEP89, CERS5, CFAP251, CFDP1, CHCHD3, CHCHD6, CHD8, CHFR, CHIC2, CHID1, CHKA, CHLSN, CHMP7, CHPT1, CHRM3, CHTOP, CIP2A, CIRBP, CITED2, CKAP4, CLCN5, CLEC16A, CLIC1, CLIC4, CLIP1, CLIP2, CLNS1A, CLOCK, CLPB, CLPTM1L, CLPX, CLSTN2, CLUH, CLVS1, CMAS, CMTM7, CMTR1, CNBP, CNGA3, CNIH1, CNN3, CNST, CNTN5, CNTNAP1, CNTROB, COA1, COBLL1, COG6, COG7, COL13A1, COL14A1, COL1A1, COL22A1, COL24A1, COL27A1, COL3A1, COL4A1, COL4A2, COL6A2, COL8A1, COLEC12, COMMD10, COPB1, COPRS, COQ10B, CORO2B, COTL1, CPEB2, CPNE4, CPNE8, CPOX, CPPED1, CPQ, CREB1, CREB3, CREBBP, CRIM1, CRISPLD2, CRMP1, CRPPA, CRTAP, CSF1, CSGALNACT1, CSMD1, CSNK1A1, CSNK1G2, CSNK2A1, CSRNP2, CSTF2, CTBP2, CTCF, CTDSP2, CTHRC1, CTIF, CTNNBIP1, CTNNBL1, CTNND1, CUL2, CUL3, CUX1, CXCL12, CXCL8, CYB5R3, CYBRD1, CYC1, CYLD, CYP26B1, CYP4X1, DAAM2, DAB2, DAB2IP, DAP, DAPK2, DAXX, DBT, DCAF5, DCAF7, DCBLD1, DCBLD2, DCLK2, DCTN2, DCUN1D1, DDAH1, DDX10, DDX19A, DDX39A, DDX3X, DEAF1, DEF6, DENND2A, DENND2B, DENND3, DENND4A, DENND5B, DESI1, DGKA, DGKD, DGKG, DGKI, DGLUCY, DHCR7, DHRS3, DHRS7, DHX30, DHX38, DIAPH3, DIP2C, DISC1, DIXDC1, DLG1, DLG4, DMD, DMTN, DMXL2, DNAH2, DNAJB6, DNAJC16, DNAJC21, DNAJC4, DNAJC7, DNER, DNM2, DNMT1, DOCK1, DOCK10, DOCK2, DOCK4, DOCK7, DOK3, DOP1B, DOT1L, DPH6, DPY19L3, DR1, DRAM1, DRAP1, DRP2, DSE, DSEL, DST, DTWD1, DUSP16, DUSP28, DUSP5, DUSP6, DUT, DYM, DYNC1H1, DYNC1LI2, DYNLRB1, DYRK1A, DYRK2, DZIP1, DZIP3, E2F1, E2F7, EBF3, EBNA1BP2, ECE1, ECPAS, EDEM1, EDIL3, EED, EEF1A1, EEF2, EEFSEC, EFCAB14, EFHC1, EFHD2, EFNA5, EFNB2, EGFR, EGR2, EHD1, EHD4, EIF2AK3, EIF2B5, EIF2S3, EIF3H, EIF4A2, EIF4E3, EIF5, EIF5A, ELAVL1, ELK3, ELK4, ELL, ELOVL2, ELOVL5, ELOVL7, ELP1, ELP3, EML1, EML2, ENAH, ENO3, ENOX1, ENOX2, ENPEP, ENPP1, ENTREP1, EPAS1, EPB41, EPB41L1, EPB41L2, EPG5, EPHA4, EPS8, ERC1, ERCC1, ERCC6L, ERGIC1, ERI2, ERRFI1, ESYT1, ESYT2, ETFA, ETS1, ETS2, ETV1, ETV4, EVA1A, EVA1C, EVI5, EVL, EXOC2, EXOC4, EXOC6B, EXT1, EXTL3, F2RL1, FAAP20, FAHD2A, FAM107B, FAM114A1, FAM13A, FAM168B, FAM193B, FAM199X, FAM20B, FAM234B, FAM53B, FAM89A, FANCC, FAP, FARS2, FASTKD4, FAT3, FAT4, FBLN1, FBLN7, FBN1, FBN2, FBRS, FBXL13, FBXL17, FBXL2, FBXL5, FBXL7, FBXO11, FBXO21, FBXO32, FBXW8, FDFT1, FDXR, FERMT2, FGF2, FGFBP3, FGFR1, FHAD1, FHL2, FIP1L1, FJX1, FKBP11, FKBP14, FKBP15, FLCN, FLNA, FLOT1, FMN1, FMNL2, FN1, FNBP1L, FNDC3A, FNDC3B, FNIP1, FNTA, FOSL2, FOXJ3, FOXK1, FOXL1, FOXM1, FOXN3, FOXO1, FOXO3, FOXP1, FPGS, FRMD4A, FRMD5, FRMD6, FRRS1, FRS2, FSCN1, FTH1, FTO, FTSJ3, FUBP3, FYB1, FYCO1, FYN, FZD4, FZD6, FZD9, G3BP1, GABARAPL2, GABBR1, GADD45A, GALNT1, GALNT10, GALNT16, GALNT18, GALNT2, GALNT7, GAPVD1, GARRE1, GARS1, GAS1, GAS6, GASK1B, GATAD2A, GATD3, GBE1, GCNT2, GDF15, GDI2, GEMIN6, GGA1, GHR, GIGYF2, GIPR, GLCCI1, GLIPR2, GLIS2, GLIS3, GLRX3, GLS, GLT8D2, GMEB2, GNAI2, GNAQ, GNAS, GNB1, GNB5, GNG2, GNPAT, GNPTAB, GOLGA4, GOLGA7, GOLGB1, GPATCH2L, GPKOW, GPR137, GPR137C, GPR162, GPR176, GPSM3, GRB10, GRB2, GREM1, GRHL1, GRIK2, GRIPAP1, GRK5, GRSF1, GSK3B, GSN, GSR, GSTO1, GTF2A1, GTF2E1, GTF2F2, GTF3A, GUCD1, GUCY1A2, GULP1, GXYLT2, HAPSTR1, HDDC3, HDGFL3, HDLBP, HEATR3, HEBP1, HECW2, HEG1, HERC3, HERC6, HES1, HEXA, HEXD, HGSNAT, HHIP, HIBCH, HINT3, HIPK3, HIVEP2, HLA-A, HLA-B, HLCS, HMCES, HMCN1, HMGA1, HMGA2, HMGB1, HMGCS1, HMGXB4, HMOX2, HNRNPA2B1, HNRNPC, HNRNPDL, HNRNPH3, HNRNPK, HNRNPL, HNRNPU, HNRNPUL1, HOMER1, HOOK2, HOXB3, HOXC5, HOXC8, HPS6, HRH1, HS2ST1, HS3ST1, HSP90AA1, HSP90AB1, HSPA1A, HSPA1L, HSPB8, HTR7, ICAM1, IDH3A, IDH3B, IER3, IER5, IFFO2, IFIT3, IFNAR1, IFNGR2, IFT122, IFT140, IFT46, IGF2BP2, IGF2R, IGFBP3, IGFBP4, IKBKB, IKZF2, IL10RB, IL13RA1, IL16, IL17RA, IL17RD, IL20RB, IL32, IL34, IL4I1, IL4R, IL6R, IL6ST, ILF3, ING1, INKA2, INPP5A, INPP5B, INPP5F, INTS3, IPO9, IPPK, IQGAP1, IQSEC2, IRAG1, IRF2, IRF2BP2, ISG20L2, ISM1, ISOC1, ISOC2, IST1, ISY1, ITGA1, ITGA11, ITGA4, ITGB1, ITGB1BP1, ITGB5, ITGBL1, ITPK1, ITPKB, ITPR2, ITPRID2, ITSN1, IVD, IWS1, JADE1, JADE2, JAGN1, JAK1, JARID2, JAZF1, JCAD, JDP2, JMJD6, JPT2, JUND, JUP, KANSL3, KAT14, KAT6A, KBTBD2, KBTBD4, KCMF1, KCNK2, KCNN3, KCNS3, KCTD10, KCTD11, KCTD16, KCTD9, KDM1A, KDM2A, KDM3A, KDM3B, KDM4B, KDM5A, KGD4, KHNYN, KIAA0232, KIAA1217, KIAA1328, KIAA1671, KIF13A, KIF1B, KIF22, KIRREL1, KIRREL3, KLF10, KLF12, KLF13, KLF6, KLF7, KLF9, KLHL21, KLHL29, KLHL36, KLHL5, KMT2C, KMT2E, KMT5A, KMT5B, KMT5C, KRIT1, KRT80, KYNU, L1CAM, LAMA2, LAMA3, LAMA4, LAMB1, LAMC1, LAMC2, LAMP3, LARGE1, LARP1, LARP1B, LARP4B, LARP7, LASP1, LATS2, LAYN, LBH, LCOR, LDB2, LDLRAD3, LDLRAD4, LEF1, LEMD2, LEPROTL1, LHFPL2, LHFPL6, LHX9, LIF, LIMA1, LIMS2, LIPA, LITAF, LMNA, LMNTD1, LMO4, LMOD1, LNX1, LNX2, LONRF1, LPAR1, LPAR3, LPCAT1, LPXN, LRCH1, LRCH3, LRIG1, LRP12, LRRC14, LRRC7, LRRC75A, LRRC8A, LRRC8C, LRRFIP1, LSAMP, LSS, LTBP1, LTBP4, LTBR, LUC7L, LUZP2, LYPD6, LYPLAL1, LYRM4, LZTR1, LZTS2, MAD1L1, MAFG, MAGOH, MAIP1, MALT1, MAMDC2, MAML1, MAML2, MAMLD1, MAN1A1, MAN1A2, MANBA, MANBAL, MAP1B, MAP2K1, MAP2K3, MAP2K4, MAP3K7, MAP3K8, MAP3K9, MAP4, MAP4K3, MAP4K4, MAP7, MAP7D1, MAPK1, MAPK14, MAPK8, MAPKAP1, MAPKAPK2, MAPKAPK3, MAPRE1, MAPRE3, MARCHF7, MARF1, MARK3, MAST4, MASTL, MATN2, MAZ, MB21D2, MBD3, MBD5, MBNL1, MCC, MCEE, MCF2L2, MCFD2, MCL1, MCMBP, MCTP1, MDC1, MEAK7, MECOM, MECR, MED12L, MED13, MED13L, MED18, MED27, MED28, MED29, MED8, MEF2A, MEGF10, MEGF6, MEIS1, MESD, MET, METRNL, METTL13, METTL16, METTL3, METTL4, MEX3A, MEX3C, MFAP3, MFGE8, MFHAS1, MFSD11, MGAT5, MGLL, MIB1, MICAL2, MICALL1, MICU3, MIDEAS, MIDN, MIEF1, MIER2, MIPEP, MITD1, MITF, MKLN1, MKNK2, MKRN2, MLF2, MLLT1, MLXIP, MMP1, MMP16, MN1, MOAP1, MOB1B, MOB3A, MORF4L1, MORF4L2, MOXD1, MPDU1, MPHOSPH10, MPLKIP, MPZL1, MRC2, MRPL13, MRPL33, MRPL37, MRPL44, MRPS22, MRPS24, MRRF, MSH2, MSI2, MSL1, MSN, MSRB2, MSRB3, MSTO1, MTBP, MTCL1, MTCL2, MTDH, MTHFD1, MTHFD1L, MTHFR, MTMR10, MTMR2, MTMR6, MTMR7, MTRR, MTURN, MVB12B, MXD3, MXRA7, MYEOV, MYH9, MYL12A, MYLK, MYLK2, MYO10, MYO1B, MYO1C, MYO1D, MYO1E, MYO5B, MYOF, N4BP1, N4BP2L1, NAA15, NAA20, NAA50, NAALADL2, NAB1, NACC2, NALCN, NALF1, NAP1L1, NAP1L4, NARF, NARS1, NAT10, NAV1, NAV2, NBAS, NBEAL1, NCAM2, NCBP1, NCEH1, NCK1, NCK2, NCOA1, NCOA2, NCOA6, NCOR2, NDNF, NDST1, NDUFA10, NDUFAF1, NDUFAF4, NDUFAF6, NDUFB3, NDUFC1, NDUFS3, NECAP1, NECAP2, NECTIN1, NEDD4, NEDD9, NEGR1, NEK6, NELFA, NELFCD, NEO1, NFAT5, NFATC3, NFIB, NFIC, NFIX, NFKB1, NFKB2, NFKBIA, NFKBIE, NFKBIZ, NGF, NHS, NIBAN2, NIPAL2, NIPBL, NLK, NLN, NME4, NME7, NMI, NMNAT2, NMT2, NOL10, NOL9, NOP58, NOTCH2, NPAS2, NPHP3, NR1D2, NR2F2, NR3C1, NRAS, NRCAM, NRDC, NREP, NRF1, NRG1, NRP1, NRP2, NRXN3, NSD2, NSFL1C, NSL1, NSMAF, NSMCE2, NSUN3, NT5C2, NT5DC3, NTHL1, NTM, NTN1, NUAK1, NUAK2, NUCB2, NUDCD3, NUDT15, NUDT5, NUF2, NUFIP2, NUMA1, NUP155, NUP214, NUP58, NUP88, NXN, NYNRIN, OAS3, OBSCN, ODR4, OLA1, OPA3, OPTN, ORC3, ORMDL2, OSBPL2, OSBPL6, OSGIN2, OTUD5, OTULINL, OXLD1, P3H2, P4HA2, PA2G4, PABPC1, PABPC1L, PABPC4, PAF1, PAG1, PALLD, PAN2, PAN3, PANX1, PAPPA, PAPSS2, PAQR5, PARD3B, PARP1, PARVB, PATZ1, PAXBP1, PBX1, PBX2, PC, PCBP1, PCBP2, PCDH7, PCDH9, PCDHGA1, PCDHGA3, PCDHGA4, PCDHGA6, PCDHGA9, PCDHGB1, PCDHGB2, PCDHGB7, PCDHGC3, PCLO, PCNX1, PCNX2, PCNX4, PCTP, PCYT1A, PDCD7, PDE10A, PDE12, PDE3A, PDE4D, PDE5A, PDE7A, PDE7B, PDE8A, PDGFC, PDGFD, PDGFRA, PDGFRL, PDHX, PDIA5, PDLIM1, PDLIM2, PDLIM3, PDLIM4, PDLIM5, PDLIM7, PDP1, PDZD2, PDZRN3, PEAK1, PEDS1, PFKFB3, PFN1, PGAM1, PGAP1, PGM2L1, PGRMC2, PGS1, PHACTR2, PHACTR4, PHF13, PHF2, PHF21A, PHKA2, PHKB, PHLDB2, PHLPP1, PHTF2, PI4K2B, PI4KA, PID1, PIEZO1, PIEZO2, PIGN, PIGX, PIK3C2A, PIK3CA, PIK3R1, PINK1, PIP4K2A, PIR, PISD, PITPNA, PJA2, PKD1, PKD1L1, PKD2, PKDCC, PKIG, PKM, PKNOX2, PKP4, PLAAT3, PLAG1, PLAU, PLAUR, PLCB1, PLCB3, PLCB4, PLCE1, PLCG1, PLCL2, PLCXD2, PLCXD3, PLEKHA4, PLEKHA6, PLEKHA8, PLEKHG3, PLEKHO1, PLEKHO2, PLK3, PLXNA2, PLXNA4, PLXNB2, PMF1, PNISR, PNPLA3, POC1A, POGZ, POLA2, POLM, POLQ, POLR1C, POLR1D, POLR3GL, POLRMT, POMGNT1, POMP, POU2F2, PPARA, PPFIA1, PPFIBP1, PPID, PPIF, PPIH, PPM1B, PPM1G, PPM1H, PPM1M, PPOX, PPP1CA, PPP1R13B, PPP1R15A, PPP1R3B, PPP2R1B, PPP2R2A, PPP2R5E, PPP3R1, PPP4C, PPP4R3A, PPP6R3, PPTC7, PRDM10, PRDM2, PRDX1, PRELID1, PREPL, PREX1, PRICKLE1, PRICKLE2, PRIM2, PRIMPOL, PRKAB2, PRKAG2, PRKAR1A, PRKAR2A, PRKCA, PRKD1, PRKDC, PRKG1, PRMT3, PROSER2, PRPF3, PRPF38B, PRPSAP2, PRRX2, PRSS21, PSAP, PSAT1, PSEN1, PSEN2, PSKH1, PSMA7, PSMB7, PSMD1, PSME4, PSORS1C1, PSPH, PTBP1, PTCH1, PTEN, PTGES3L, PTGFRN, PTHLH, PTK2, PTMA, PTMS, PTP4A2, PTPN11, PTPN12, PTPRB, PTPRG, PTPRJ, PTPRK, PTPRM, PTPRQ, PTRH1, PTX3, PWWP3A, PXDC1, PXDN, PXK, QTRT1, R3HDM2, RAB11A, RAB11FIP5, RAB13, RAB24, RAB27B, RAB31, RAB32, RAB35, RAB3D, RAB9A, RABAC1, RABEP1, RABGAP1, RABL3, RAC1, RACK1, RAD23B, RAD51, RALA, RALB, RALY, RAP1B, RAP1GAP, RAPGEF1, RAPGEF2, RAPGEF4, RAPGEF5, RAPGEF6, RAPH1, RARA, RARB, RASD2, RASGRP1, RASGRP3, RASL11A, RAVER1, RBM15, RBM19, RBM33, RBMS1, RBMS3, RBPJ, RBPMS, RCAN1, RCC2, RCHY1, RCN1, RCOR1, RDH11, RDX, RECK, RECQL4, RELA, RELB, RELL1, REPIN1, RERE, RERG, REV3L, RFC1, RFX8, RGL1, RGS12, RGS3, RGS6, RHBDD2, RHNO1, RHOA, RHOBTB3, RIC1, RICTOR, RILPL2, RIN2, RIN3, RIOX2, RMI1, RND1, RND3, RNF130, RNF144A, RNF144B, RNF145, RNF180, RNF185, RNF213, RNF38, RNLS, ROBO1, ROBO2, ROBO4, ROCK1, ROR1, ROS1, RPAIN, RPAP3, RPL10A, RPL19, RPL26, RPL3, RPL30, RPL35, RPL36, RPL37A, RPL38, RPL39L, RPL6, RPL7, RPL7A, RPS25, RPS6KA1, RPS6KA2, RPS6KA4, RPS6KA5, RPS9, RPTOR, RRAS, RRP1B, RSPRY1, RSRP1, RTEL1, RTL3, RTTN, RUNX1, RUNX1T1, RUVBL1, RYK, S100A10, S100A11, S100A13, S1PR3, SACS, SAFB, SAFB2, SAMD12, SAMD4A, SAMD9, SAR1A, SATB1, SBNO1, SBNO2, SCAF1, SCAMP2, SCAND1, SCD5, SCMH1, SCP2, SCRN1, SDC4, SDF4, SDK1, SEC22C, SEC23IP, SEC24D, SEC61A1, SECISBP2, SEL1L, SEL1L3, SELENOS, SEM1, SEMA3A, SEMA3C, SEMA3D, SEMA3F, SEMA4F, SEMA5A, SEMA7A, SENP5, SEPHS1, SEPTIN11, SEPTIN8, SEPTIN9, SERGEF, SERPINE1, SERPINH1, SERTAD2, SETBP1, SETD3, SETD5, SETD9, SF3B1, SF3B2, SFPQ, SGCD, SGCE, SGIP1, SGMS1, SGPL1, SGPP1, SGTB, SH2B3, SH2D4A, SH3BGRL2, SH3BP2, SH3BP4, SH3GL1, SH3PXD2A, SH3PXD2B, SH3RF2, SH3RF3, SH3TC1, SHARPIN, SHROOM2, SHROOM3, SHTN1, SIAH2, SIK2, SIM2, SIMC1, SIPA1L2, SIPA1L3, SIRAL2, SIX5, SKIL, SKP1, SLAIN2, SLC11A2, SLC12A4, SLC17A5, SLC1A1, SLC1A7, SLC20A2, SLC22A5, SLC25A22, SLC25A32, SLC25A43, SLC2A1, SLC2A13, SLC2A8, SLC30A9, SLC31A1, SLC35G1, SLC37A3, SLC38A1, SLC38A2, SLC39A10, SLC39A11, SLC39A14, SLC39A8, SLC41A2, SLC43A2, SLC44A1, SLC4A1AP, SLC4A4, SLC4A7, SLC75A1, SLC7A6, SLC7A8, SLC8A1, SLC9A1, SLC9A6, SLC9A8, SLCO2A1, SLCO3A1, SLFN5, SLMAP, SMAD2, SMAD3, SMAD6, SMAP2, SMARCD3, SMC2, SMCHD1, SMCO4, SMG5, SMG9, SMIM14, SMURF1, SMYD3, SNAP23, SND1, SNRPA1, SNTA1, SNX15, SNX18, SNX24, SNX27, SNX29, SNX8, SNX9, SOCS5, SORBS2, SORCS2, SORL1, SOS1, SOX9, SP110, SP140, SPARC, SPATA6L, SPECC1, SPECC1L, SPEG, SPIDR, SPOCK1, SPRED2, SPRING1, SPRY1, SPSB1, SPTBN1, SPTLC1, SQLE, SQSTM1, SRC, SRCAP, SREK1, SRGAP3, SRSF7, SS18L1, SSBP4, SSH1, SSH2, SSPN, SSRP1, SSUH2, ST13, ST3GAL1, ST3GAL2, ST3GAL3, ST6GALNAC3, ST7, STAC, STAG1, STARD8, STAT3, STAU2, STC2, STEAP1B, STIMATE-MUSTN1, STK24, STK32C, STK38, STK39, STK40, STMN1, STRN, STT3B, STX12, STX16, SUFU, SUGCT, SULF1, SUMF1, SUMO2, SUMO3, SUPT16H, SURF4, SUSD6, SUV39H2, SVEP1, SVIL, SWAP70, SYMPK, SYNCRIP, SYNE1, SYNJ2, SYNPO, SYNPO2, SYTL2, SZT2, TAB1, TAB2, TAB3, TACC1, TAF1, TAF12, TAF4B, TANC1, TANC2, TANK, TAOK1, TAOK2, TAPBP, TAX1BP1, TBC1D1, TBC1D14, TBC1D22A, TBC1D22B, TBC1D2B, TBC1D5, TBC1D8, TBK1, TBX2, TBX3, TCF12, TCF4, TCF7L2, TCHP, TCOF1, TDO2, TEAD1, TECPR1, TECPR2, TELO2, TENM3, TESK2, TET2, TET3, TEX2, TFB2M, TFE3, TFEB, TG, TGFB1, TGFB2, TGFBI, TGFBR2, TGFBR3, TGM2, TGOLN2, THAP4, THBS1, THSD4, THUMPD2, TIAM1, TICAM1, TIMM29, TIMP1, TIMP2, TJP2, TLE1, TLE4, TLK1, TLN1, TLN2, TLR1, TM2D2, TM2D3, TM4SF1, TM9SF4, TMC7, TMED2, TMEM119, TMEM131, TMEM132A, TMEM14A, TMEM14B, TMEM150C, TMEM156, TMEM165, TMEM171, TMEM182, TMEM184B, TMEM218, TMEM223, TMEM245, TMEM248, TMEM44, TMEM45A, TMEM63C, TMEM87B, TMEM8B, TMTC1, TNC, TNFAIP2, TNFAIP8, TNFRSF10A, TNFRSF10B, TNFSF12, TNIK, TNIP1, TNKS2, TNPO1, TNPO3, TNRC6A, TNRC6C, TNS1, TNS3, TOB2, TOP2B, TOR1AIP1, TOR1B, TOX4, TP53, TP53I11, TP53I3, TPCN1, TPD52L1, TPM1, TPM4, TPP2, TPST1, TRA2B, TRABD2A, TRAF2, TRAK1, TRAM2, TRAP1, TRAPPC4, TRAPPC9, TRERF1, TRIB2, TRIM2, TRIM32, TRIM37, TRIM38, TRIM47, TRIM56, TRIM6, TRIP12, TRIR, TRMT9B, TRPC4, TRRAP, TSC22D3, TSPAN18, TSPAN3, TSPAN5, TTC17, TTC28, TTC7A, TTLL11, TTLL4, TTLL7, TUBA1C, TUBB6, TUBGCP2, TUFT1, TUT7, TWF1, TXLNA, TXN2, TXNDC5, TXNDC9, TXNL4A, TXNRD1, TYK2, UBAC2, UBALD2, UBASH3B, UBC, UBE2D3, UBE2E2, UBE2F, UBE2G1, UBE2G2, UBE2H, UBE2I, UBE2J2, UBE3B, UBL3, UBP1, UBR4, UBTF, UBXN1, UBXN11, UBXN7, UGCG, UNC5C, UQCC1, UQCC6, URB1, URGCP, USP10, USP22, USP24, USP25, USP31, USP4, USP40, USP46, USP47, USP53, USP9X, UST, UTP11, UTP4, UTRN, VAC14, VANGL1, VASN, VAV3, VCL, VEGFC, VEZT, VGLL4, VIM, VIRMA, VMA21, VMP1, VOPP1, VPS13B, VPS13D, VPS29, VPS35L, VPS37B, VPS41, VPS9D1, VSTM2L, VTI1B, VWA8, WAC, WARS1, WASF2, WASL, WBP11, WDFY2, WDPCP, WDR37, WDR6, WDR74, WDR81, WIPI1, WIZ, WLS, WNT5A, WRAP53, WSB2, WTAP, WWC2, WWTR1, XDH, XKR6, XPC, XPNPEP1, XPO6, XRCC6, XRN2, XXYLT1, XYLT1, YAE1, YAF2, YAP1, YIPF2, YIPF3, YME1L1, YPEL5, ZBED11, ZBTB22, ZBTB35, ZBTB38, ZBTB40, ZBTB43, ZBTB7B, ZC3H12A, ZC3H12C, ZC3H15, ZC3H18, ZC3HAV1, ZDHHC1, ZDHHC13, ZDHHC14, ZDHHC7, ZER1, ZFP36, ZFP36L1, ZFP64, ZFP91, ZFPM2, ZFR, ZFYVE9, ZGPAT, ZKSCAN1, ZMIZ1, ZMYND8, ZNF18, ZNF276, ZNF302, ZNF365, ZNF407, ZNF462, ZNF511, ZNF529, ZNF532, ZNF546, ZNF605, ZNF608, ZNF609, ZNF623, ZNF641, ZNF672, ZNF703, ZNF704, ZNF710, ZNF772, ZNF775, ZNF787, ZSWIM4, ZYG11B
Column: 41467_2019_11510_MOESM8_ESM.xlsx-Significant_Hs578T_-_NFkB-Ensembl_ID; 41467_2019_11510_MOESM8_ESM.xlsx-Significant_Hs578T_-_NFkB-Ensembl_ID2
Caption: genes DE upon PAK4 knockdown (Fig. 5a and Supplementary Fig. 5a and Supplementary Data **5 an**)  Supplementary Data 5

Paper: PMC6689091 (part 2 of 4)
